Paper: PMC10867150
Gene lists read by software from the paper's tables and supplementary files (Rummagene). Names were converted to human gene symbols, whatever the organism studied; row order is not kept.

Column: fvets-11-1334586.nxml-Table_1-Genes
Genes (9): PCNA, CMPK2, CCL19, APOA1, CCNB2, IRF7, CCNA2, CDK1, TLR3

Column: fvets-11-1334586.nxml-Table_3-Gene
Genes (7): KIF11, CDK1, TYMS, MCM4, CCNB2, MAD2L1, MCM5

Column: Table_4.XLSX-Sheet1-Unnamed_1
Genes (530): ANKRD13C, POLE4, RRM2, EEF1B2, GAR1, GMEB2, SLC39A6, LAMC1, ACTN1, PAOX, MZB1, TRAF4, SAMSN1, WEE1, LEF1, ZRSR2, MRPL17, YES1, DOCK2, CDCA8, DEPTOR, FASN, CSNK1A1, MCM4, HAUS1, LYSMD2, ARAP2, TF, METTL18, EDNRA, ART1, SEPTIN7, MST1, MGME1, AP2A2, EIF5A, CMTR1, PAIP2B, NOM1, GRAPL, NASP, CRIP2, APOA4, CASP6, HSPB8, DPH2, TCF7, STING1, UGT2A1, ADAR, TMEM68, COL6A3, S100A1, PAGR1, SETX, WDFY4, MYL10, ABCA12, EIF2AK2, UBE2L6, WDHD1, PTMA, LIPA, SPC24, PI3, WDR12, NPM1, RCHY1, DPYD, OTUD4, TAPBP, FAM20B, CDC27, TPX2, MAPK10, FAM168A, ACTA2, EPSTI1, SFT2D1, TUBG1, SYNE1, CNBP, CSDE1, MAGI3, KPNA2, PDIA4, FLI1, IFIH1, RCAN1, STAT1, MRPS7, SUPT3H, EPB41, MED8, PHYHD1, ARHGAP12, HVCN1, GALK1, RPL7L1, CDKAL1, C1QA, COX14, EIF4H, RBL1, PBK, CENPH, MRPL47, MARVELD1, PTPN7, CENPK, YJU2B, KCTD5, NCOA3, FGL2, FGB, MARCO, LEMD3, RANBP1, LRRC15, CHGA, IFI6, GINS1, MBL2, SRA1, PLEK, IL18, MIEF1, HELLS, STXBP3, MFF, RAC1, TIPIN, ENAH, MYSM1, ABHD6, HDHD3, OLFML3, ZNF644, IGLL1, PSMC3IP, CD200, METTL5, FNDC3A, RAB3IL1, NOP16, SERPINF2, C8B, A2M, USP28, KIF15, MGRN1, ZP1, SYNJ2BP, AAGAB, KBTBD11, PLEKHA2, MSL1, BRD8, OGFR, NDC80, MARCKS, MTPAP, ARID3C, METTL6, MRPL46, MX1, MIS18A, EEF1D, MCM6, TAP2, TNNT2, GLB1L2, GTPBP10, OLFML1, HOMER1, SUV39H1, SELENOS, SLC38A10, APLF, THOP1, ZNF592, NMI, TIPE1, DMBT1, CEP83, NFIB, ST3GAL5, APOH, DRG1, HSD17B7, COL16A1, HAUS3, DHX58, MTCL2, SYNPO, GSDME, PEX19, PRMT3, CHMP2A, MSH2, HMCES, TST, SELPLG, MFSD12, ARFRP1, SARAF, TGM4, CSK, CDCA7L, NOAZFP, CEBPD, DDX5, ZNF469, POLB, GNS, ASPG, DDX60, SPINK5, GZMA, NAMPT, CES1, SF3A2, RFTN2, PSME3IP1, PASK, POLE, PRKCD, RRP15, ZNFX1, TNNT3, PPIH, CCNB1, TPM4, ZFP91, TSG101, SCAPER, PMF1, IRF7, HDHD5, HMOX1, ATRN, KNTC1, LSG1, MYLK, CTSB, CMPK2, NMNAT1, RAPGEF6, HSP90AA1, CD163, IGF2BP1, CKAP2, C1QC, SETDB2, TARDBP, CPSF6, PSME3, DHODH, SYNCRIP, SASH3, MRAS, ITPK1, MIS12, TJAP1, TAF5, BHMT, C1S, GABPB1, DCAF5, RIF1, CARMIL1, CDH17, PFKFB4, CEP152, ITGA4, CAPRIN1, JUN, SLC25A21, SERPING1, MERTK, NOB1, ZNF638, C19orf25, TMBIM6, MRPL58, NCDN, SMC4, SYNRG, DCK, STAT2, SYCP3, PEX16, RWDD1, EIF3L, FKBP11, CD2, EIF3B, SELENBP1, CAD, BCHE, RABIF, PAM16, USP3, RBM43, APC2, CTTN, TFRC, NHERF1, RCL1, PSTK, THEMIS, STMN1, MCM2, MND1, MBD3, MAT2A, TOP2A, THAP1, TUBB, MCM3, THEMIS2, TMEM35B, INPP5K, ATXN3, SEC16A, RRN3, SUPT16H, UCHL3, F5, KIF11, BCL2A1, IL4I1, STRADA, AFAP1L2, LAMA4, CDK2, TCF3, C1QBP, MPEG1, TPT1, NSD2, PLPP1, ARHGEF18, NID1, SMARCAL1, CD40, TJP2, RB1, CNN2, PUDP, KAT6B, FCER2, PHAF1, MRPS23, RRM1, CISD1, KNSTRN, PPIL1, CKS1B, UTP23, MRPS31, ADIPOQ, VCAM1, FDFT1, TRMT5, FGA, MRPL42, DDX42, GRAP2, NSL1, MDN1, EPS8, TIMM9, AGT, ARHGAP15, FUBP1, TMEM263, DNMBP, RLF, RILPL1, IFITM2, MRPL39, POLR2H, HAGHL, G3BP1, ID3, FASTKD2, IARS1, PRMT8, MBNL1, HNRNPH3, B2M, FHL1, LCK, CP, RHOC, MFAP1, KNL1, BOLA3, PTPN11, PTGS1, PXK, MRTO4, TRIP13, MOV10, CORO7, APOB, LSS, ACTR3, MSRB3, CCT8, MTFP1, SQLE, PML, SLIRP, ZCRB1, CIRBP, MITD1, CFD, NABP2, STX12, IFIT5, BLK, ITGB7, TPP2, F9, FBN3, FANCI, GRSF1, CD274, PARP9, ZAP70, CDC50A, TGFBI, FGG, HELZ2, NIPA1, MACROD2, STAT4, DHCR24, SAMD9L, ECD, MYO1A, CD40LG, CBX6, RPH3AL, IFI35, PTCD3, SNRPB2, PBDC1, RAD51, TMEM14C, WDFY2, BIN2, TIMM23, CDK9, CTSL, TOMM20, STX7, NCAPH, MED20, AOAH, BZW1, LCOR, ABCB1, MPO, CPT2, RNF213, DNAJB5, UHRF1, ISLR, TMEM168, MRPS28, TACC1, COL1A1, KCNA4, CDK1, FMNL2, LYVE1, HPX, PM20D2, TANGO6, MRPS35, AARSD1, CEP192, SARNP, ERCC6L, CCNG2, JPT1, PNPLA2, MYD88, MCM5, PLSCR1, MRPL45, MTHFD2, PPIL2, EMILIN1, DST, SMC2, TTC31, BPIFB6, BCAP29, HERC2, MRPS26, PLVAP, LRPPRC, HOPX, EEF1AKMT2, TSNARE1, OASL, ALOX15B, EXT2, TRANK1, MRPL55, EMB, SH3BGRL, ZC2HC1A, UBE2C, GEMIN7, CAMKK2, CLNS1A, NUP42, NEDD9, DOCK10, GIMAP5, DSG4, L3MBTL4, POM121, PITX2, TAP1

Column: Table_5.XLSX-Sheet1-Unnamed_1
Genes (324): CKAP2, SYNPO, RPSA, CDK2, CFD, MBD3, PLEKHA2, IL4I1, UGT2A1, STAT2, RPL36, KIF4A, NASP, PPIH, NABP2, SQLE, RPS3, TTC31, RHOC, PARP12, CSK, GSTT1, TIPE1, TOP2A, CDCA7L, MCM4, ARFRP1, FASTKD2, ECD, IDI1, CEP192, S100A1, PLEK, STAT1, WDFY4, THAP1, HSPB8, RPL7L1, KIF11, GINS1, NPM1, MSH2, PLVAP, NMI, ETV7, TUBG1, FKBP11, DHX58, PUDP, COL4A5, FMR1, SIGLEC1, ERCC6L, TPX2, MX1, STMN1, PLSCR1, MCM5, TMEM14C, UBE2C, SARNP, IFI6, LYVE1, WDHD1, IRF7, ETS1, TNNT2, IKZF4, DDX60, ASNS, SETDB2, MRPS31, EMB, SASH3, ANAPC2, CDH17, HELZ2, IL18, EIF3B, VCAM1, GTPBP10, SAMD9L, EIF2AK2, RIF1, FGG, TMEM35B, RBM43, CENPH, DTX3L, JUN, HSP90AB1, HMGCS1, SLC38A10, OLFML1, MPEG1, OLFML3, KIF15, EXT2, RWDD1, RNF213, PARP9, MND1, CDK1, KNTC1, PML, CD274, PBK, KNSTRN, PCDH19, UCHL3, ZAP70, LY6E, LRPPRC, TUT4, RBL1, DCK, ACTR3B, APOH, LIPA, PPIL2, PTMA, MST1, TNNT3, PSMC3IP, WDR12, SEPTIN7, ARHGDIB, HSPB9, HCLS1, ARHGAP12, MAD2L1, PRMT8, SHMT1, USP18, TFRC, UBA52, FGA, TYMS, FGB, KBTBD11, GZMA, RPL36A, SUPT3H, BHMT, DST, NFIB, EMILIN1, ZP1, THOP1, PRRX2, MEOX2, WEE1, MIS12, SEC16A, IARS1, RAD51, NAMPT, LRRC15, BOLA3, DGUOK, MYSM1, RANBP1, STING1, PAGR1, SAMSN1, RPS10, DHFR, TAP1, OASL, CEBPD, SRA1, ZNFX1, DTYMK, EEF1B2, TJP2, EIF3L, HNRNPH3, NUP42, ACTN1, TCF3, CORO1C, KNL1, MOV10, PASK, PLPP1, GSDME, TAPBP, PTPN7, RPL10A, IFIH1, POLR2H, SMC2, FHL1, PSME3, TUBB, TMEM263, IFITM3, PARP14, ASS1, HSD17B7, POLE, MERTK, CMTR1, AOAH, MSRB3, CAD, CENPK, EIF5A2, SERPING1, CLNS1A, CTSB, TRANK1, MZB1, NHERF1, PPAT, NOC2L, CD40LG, FASN, BZW1, FCER2, DEPTOR, CNN2, ADK, FANCI, IFIT5, ZNF644, C1QBP, SLCO1B3, KPNA2, PNPLA2, DNAJB5, C1QC, MRPL13, RB1, HNRNPA1, EEF1D, RPS7, RPLP1, PXK, PDK4, PSME3IP1, MRPS2, EDNRA, TOMM20, HVCN1, RRM1, DHCR24, RRP15, MACROD2, UHRF1, TGM4, PRIM1, CCT8, ARHGAP15, KIF20A, CDKAL1, NDC80, G3BP1, EPSTI1, UBE2L6, SF3A2, NCAPH, RCL1, ASPG, DPH2, TPT1, SLC25A21, CKS1B, MCM2, SERPINF2, MTHFD2, HAUS1, C1QA, MCM6, FLI1, MRPS26, FAM168A, SYCP3, TUBA3E, HELLS, ISLR, C1S, MARCKS, STX7, LAMA4, APOA4, CCNB2, MYL10, TPM4, PRIM2, MRPS5, PM20D2, FDFT1, PTCD3, MIS18A, EPS8, CBX6, GBP1, JPT1, GRSF1, SYNCRIP, MRPL15, SLC25A29, CMPK2, RRM2, BLK, STAT4, SNRPB2, TAP2, F5, MRPS10, APOB, MYO1A, GAR1, PPIL1, ASF1A, SH3BGRL, MCM3, PI3, MGME1, CAPRIN1, METTL18, TACC1, DUT

Column: Table_6.XLSX-Sheet1-Unnamed_5
Genes (37): SIGLEC1, CTSB, SYCP3, FMR1, DTX3L, ETV7, GZMA, MX1, GBP1, IL18, LIPA, IL4I1, TAP1, SYNPO, DEPTOR, CMPK2, DHX58, SETDB2, ASS1, CD274, EXT2, IRF7, STING1, NAMPT, EIF2AK2, COL4A5, MYL10, LAMA4, RPL36A, EDNRA, TAP2, IFIH1, STAT1, STAT2, TJP2, SF3A2, BHMT

Column: Table_6.XLSX-Sheet1-Unnamed_8
Genes (86): IARS1, PPIL2, FANCI, SNRPB2, PPAT, MCM4, MSH2, RRM2, HNRNPA1, DUT, DHFR, RPS7, CLNS1A, UBA52, STX7, IDI1, TPM4, MCM5, CD40LG, DTYMK, GSTT1, TUBA3E, POLR2H, RPS10, CDK2, POLE, CCNB1, HSP90AB1, HMGCS1, ASNS, ACTR3B, PRIM2, EEF1D, CDK1, DGUOK, HCLS1, MRPS5, PRIM1, PPIL1, RPS3, MCM3, UBE2C, TYMS, RPLP1, MCM2, HSD17B7, RPL36, SHMT1, NHERF1, EIF3B, RB1, RCL1, MRPL13, RBL1, MTHFD2, TFRC, MRPS10, PSME3, RPL10A, ANAPC2, PTPN7, MCM6, FDFT1, ADK, NUP42, MRPL15, SQLE, ETS1, GAR1, JUN, DCK, KPNA2, WEE1, C1QBP, PPIH, TUBB, DHCR24, MRPS2, RRM1, CAD, RPSA, MAD2L1, RAD51, CCNB2, STMN1, FASN
